Paper: PMC11187128
Gene lists read by software from the paper's tables and supplementary files (Rummagene). Names were converted to human gene symbols, whatever the organism studied; row order is not kept.

Column: 41698_2024_611_MOESM1_ESM.pdf-5-FANCM
Genes (8): BRCA1, BRCA2, CHEK2, FANCI, MLH1, PALB2, PMS2, POLH

Column: 41698_2024_611_MOESM1_ESM.pdf-6-Gene
Genes (7): ATM, ATR, BRIP1, EPCAM, ERCC3, FANCF, RAD51C

Column: 41698_2024_611_MOESM1_ESM.pdf-7-MLH1
Genes (5): CHEK2, FANCI, PALB2, PMS2, POLH

Column: 41698_2024_611_MOESM1_ESM.pdf-8-Unnamed_0
Genes (18): ATM, ATR, BRCA1, BRCA2, BRIP1, CHEK2, EPCAM, ERCC3, FANCF, FANCI, FANCL, FANCM, MLH1, MSH2, PALB2, PMS2, POLH, RAD51C

Column: 41698_2024_611_MOESM1_ESM.pdf-9-Unnamed_0
Genes (9): ATM, BRIP1, CHEK2, EPCAM, FANCI, MSH2, PALB2, POLH, RAD51C
